Paper: PMC3367314
Source: Rummagene, which extracts columns of genes from supplementary tables. Genes are given as human symbols even where the study used another organism, and not in the table's order.

Column: fphys-03-00140.nxml--Gene
Caption: synthesis Kit (Bio-Rad). The primer sequences used for PCR reactions are summarized in Table **1**  Primer sequences for RT-PCRNOX1NOX2NOX3NOX4NOX5
Genes (5): CYBB, NOX1, NOX3, NOX4, NOX5
